Source: Rummagene, which extracts columns of genes from supplementary tables. Genes are given as human symbols even where the study used another organism, and not in the table's order.

Genes (10): LY86, LY96, MC3R, MC5R, ME1, ME2, ME3, PNMA1, PNMA2, PNMA3
Column: materials-18-02644.nxml-Table_3-ID

Paper: PMC12156189
